Paper: PMC8891044
Gene lists read by software from the paper's tables and supplementary files (Rummagene). Names were converted to human gene symbols, whatever the organism studied; row order is not kept.

Column: v1.xml-Table_1-Group
Genes (13): PLEKHM1 FUT1 SOX18 SOX21 SOX17 SOX2 SOX6 SOX13 SOX12 SOX9 SOX10 SOX3 SOX11
